Source: Rummagene, which extracts columns of genes from supplementary tables. Genes are given as human symbols even where the study used another organism, and not in the table's order.

Genes (39): P4HB PSMB8 TAP1 HLA-DOB CD1D HLA-DPB1 CTSS HLA-C PSMB9 B2M HLA-B CANX HLA-DQA1 PSME2 HLA-A PSME3 HSPA5 CD1A PSME1 HLA-DRB3 CTSL HLA-DQB1 PDIA3 CD1E HLA-DRA CD1B IFI30 HLA-DRB1 HLA-DOA TAP2 CALR LGMN CD1C HLA-DMB ABCB9 CTSB PSMB10 HLA-DMA TAPBP
Column: LSA-2022-01767_TableS3.xlsx-Table_S3-Unnamed_1

Paper: PMC10078952
